Gene lists read by software from the paper's tables and supplementary files (Rummagene). Names were converted to human gene symbols, whatever the organism studied; row order is not kept.

Genes (73): ACTL8, ADAM2, ADAM29, AKAP3, BRDT, BTBD2, CAGE1, CALR3, CEACAM5, COX6B2, CSAG2, CT45A1, CT45A3, CT45A5, CTAG1A, CTAG1B, CTAG2, CTCFL, DDX43, DDX53, DKKL1, EZH2, FATE1, FMR1NB, FTHL17, GAGE1, GAGE10, GAGE13, GAGE2A, GPNMB, HHAT, HORMAD2, HSPB9, KNL1, LDHC, LIPI, LUZP4, MAGEA1, MAGEA10, MAGEA11, MAGEA12, MAGEA2B, MAGEA3, MAGEA4, MAGEA6, MAGEA8, MAGEA9, MAGEB1, MAGEB2, MAGEB6, MAGEC1, MAGEC2, MAGEC3, MORC1, NLRP4, NXF2, NXF2B, PAGE2, PAGE5, PLAC1, PRAME, SAGE1, SLCO6A1, SSX1, SSX2, SSX4, SSX4B, TDRD1, TEX15, TPTE, TTK, XAGE2, XAGE3
Column: 40364_2021_287_MOESM2_ESM.xlsx-Table_S1-Table_S1_Tumor-associated_antigens_TAAs_expression_frequency_in_TCGA_database
Caption: of seventy-five TAAs from TCGA database, which were frequently expressed in LUAD patients (Table S**1**)  Tumor-associated antigens (TAAs) expression frequency in TCGA database

Genes (8): BTBD2, CEACAM5, EZH2, GPNMB, HHAT, MAGEA12, MAGEA3, PRAME
Column: 40364_2021_287_MOESM3_ESM.xlsx-Table_S2-Unnamed_12
Caption: were frequently expressed in LUAD patients (Table S1). Among the 75 TAAs, 9 (CEACAM5, BTBD**2**)  Tumor-associated antigens (TAAs) expression profiles

Paper: PMC8170805
